Paper: PMC11693760
Source: Rummagene, which extracts columns of genes from supplementary tables. Genes are given as human symbols even where the study used another organism, and not in the table's order.

Column: 41413_2024_Article_378.nxml-Table_1-Roles_of_peripheral_nervous_system
Genes (7): BDNF, ELANE, NGF, NPY, SLIT3, TFF2, VIP
